Paper: PMC8975676
Source: Rummagene, which extracts columns of genes from supplementary tables. Genes are given as human symbols even where the study used another organism, and not in the table's order.

Column: JDR2022-8895950.nxml--Gene_name
Caption: interaction edges. The degree values of compounds in the compound-target network were then obtained (**Table 2**)  Protein classes of key targetsIL6ALBAKT1TNFVEGFA
Genes (5): AKT1 ALB IL6 TNF VEGFA
